Paper: PMC6541009
Gene lists read by software from the paper's tables and supplementary files (Rummagene). Names were converted to human gene symbols, whatever the organism studied; row order is not kept.

Column: v1.xml-Table_1-Gene
Genes (10): H1-2, H1-8, H1-3, H1-6, H1-10, H1-1, H1-5, H1-0, H1-4, H1-7
